Gene lists read by software from the paper's tables and supplementary files (Rummagene). Names were converted to human gene symbols, whatever the organism studied; row order is not kept.

Genes (7): SPTBN5, PMFBP1, PIGO, BMP3, CYP4A22, LETM2, ALMS1
Column: 13023_2017_654_MOESM1_ESM.docx-0-Gene_name

Paper: PMC5445308
